Paper: PMC8410855
Gene lists read by software from the paper's tables and supplementary files (Rummagene). Names were converted to human gene symbols, whatever the organism studied; row order is not kept.

Column: 41392_2021_741_MOESM2_ESM.docx-12-gene_symbol
Caption: Pharmaceutical Co. Ltd., with quality control via high-performance liquid chromatography (HPLC) fingerprinting (Supplementary Fig. **S1**)  Supplemental Material
Genes (63): SELENOV DIO2 ART1 PDZRN3 PCDH17 ADH1A ACADL CCDC42 MEGF11 TMEM108 FAM221B TPTE ZNF541 REDIC1 LURAP1L CCDC80 ERAS TBC1D3B CBARP BSND GIPC2 H1-5 PRSS1 GPRC5A ARHGEF15 PKNOX2 PTTG2 H2BC14 SHC4 SCARA3 GDF6 MAG CEACAM7 MRAP2 AQP5 KCNC2 EDA2R OR2C1 TMC2 RTN4RL2 TOX3 STUM IL36A OR1J1 CCER2 SERPINC1 OPN1MW RARRES1 APLP1 SP6 GCOM1 CT55 ADAMTS7 MAFA ADORA3 TMEM132B NKX2-1 CFAP206 ADAMTS14 DYRK3 SLIT3 IL20RA ACOXL

Column: 41392_2021_741_MOESM2_ESM.docx-16-DEG_name
Caption: Pharmaceutical Co. Ltd., with quality control via high-performance liquid chromatography (HPLC) fingerprinting (Supplementary Fig. **S1**)  Supplemental Material
Genes (46): GDF6 ACADL OR1J1 CT55 CCER2 SELENOV IL36A STUM NKX2-1 ERAS RTN4RL2 REDIC1 CBARP ADAMTS7 PTTG2 APLP1 GIPC2 PDZRN3 IL20RA SHC4 LURAP1L MAG AQP5 SLIT3 GCOM1 CEACAM7 CCDC80 TOX3 DIO2 ADORA3 ACOXL ADAMTS14 ZNF541 PRSS1 PCDH17 H1-5 TPTE OPN1MW MEGF11 CCDC42 TMEM108 GPRC5A H2BC14 ARHGEF15 EDA2R SCARA3
